Paper: PMC11864152
Gene lists read by software from the paper's tables and supplementary files (Rummagene). Names were converted to human gene symbols, whatever the organism studied; row order is not kept.

Column: mmc2.xlsx-Significant_hits-id
Genes (131): ABRAXAS2, AKT2, ARID2, AXIN1, BABAM2, BAX, BBC3, BCL9L, BIRC6, BORA, BPTF, BRCC3, CAB39, CACHD1, CARM1, CASK, CCNC, CCND2, CCNE1, CDK2, CDK8, CHD7, CHST2, CLDN6, CNOT6, CTNNB1, DOT1L, DPH7, DVL2, DYRK1A, E2F4, E2F5, EED, EIF4ENIF1, EIPR1, EPC1, EYA3, FAM193A, FBXL18, FBXO42, FBXW11, FZD2, FZD7, GGNBP2, GRHL2, GSK3B, GZF1, HECTD1, HMGB4, HNRNPR, IER3IP1, IGF2BP1, KDM5C, L3MBTL3, LCMT1, LRP6, MBTPS1, MESD, MLLT10, MYCN, NCOA5, NCOR2, NF2, NPRL2, NUCKS1, OTUD6B, PAN2, PAXIP1, PCIF1, PDS5B, PKDCC, PLEKHA1, PMAIP1, POGK, POU2F1, PPIH, PTCH1, PTEN, RALGAPB, RARA, RBM14, RBM15, RBM47, RCOR2, RLIM, RNF146, ROCK1, ROR1, RPL11, RSF1, SAFB, SALL2, SCAF8, SET, SLMAP, SMAD2, SMARCA5, SMARCD1, SOX11, SOX4, SPAG7, SUFU, TAOK1, TCF7L2, TFDP2, TMEM53, TNPO1, TREML2, TRIP12, TRIP4, TSC1, TSC2, TUBB, UBE2K, UBE2Z, UBE3B, UBE4B, USP46, UTY, VIRMA, XPO7, YTHDF2, YY1, ZBTB5, ZC3H13, ZNF460, ZNF532, ZNF638, ZNF787, ZNF830, ZNRF3

Column: mmc4.xlsx-qPCR_primers-Gene
Genes (5): HAND1, ISL1, MSGN1, SP5, TBX6
